Paper: PMC7471287
Gene lists read by software from the paper's tables and supplementary files (Rummagene). Names were converted to human gene symbols, whatever the organism studied; row order is not kept.

Column: 41598_2020_71421_MOESM3_ESM.xlsx-Table_S6-Unnamed_5
Caption: fowl population from Guangxi Province of China, and three gamecock chickens from Laos (Note **S1**)  Supplementary Tables
Genes (162): ACOT8, ADAMTS17, ADGRD1, AFAP1, AGMO, AHR, AKTIP, ALDH1A2, ANO3, ANO5, APP, ARL4A, ARMC7, ATP5PD, AWAT1, BCL11B, BCO2, BLVRA, C8orf34, CAMKMT, CAP1, CASKIN2, CDH8, CERS3, CHRM1, COA1, COBL, COL6A1, CORIN, CPZ, CRADD, CRPPA, CSMD3, CTSA, DGKB, DIAPH2, EDA, EFNB1, ELOA, ESR1, ETV1, EXT2, EYA4, FAM184A, FANCF, FGF14, FHOD3, FMN2, GALE, GAS2, GIP, GRHL3, GRIK2, GXYLT2, HBEGF, HDAC9, HEPH, HEYL, HHAT, HMX1, HPCAL4, IAPP, IGF1, IGF2BP1, INHBA, INTS6, IRS1, JPT1, KCNMA1, KCNQ1, KCNQ5, KCNRG, KCTD2, KIF4A, KITLG, KPNA3, LAS1L, LGR5, LLGL2, LRPPRC, LRRC28, LYPLA2, MAP3K7, MEOX2, MFSD2A, MITF, MLIP, MYCL, NDST4, NELL1, NEURL2, NPAS3, NPVF, NSD1, NT5C1A, NUBPL, P2RY4, PABPC4, PACC1, PCIF1, PDE3A, PDGFC, PDZRN3, PFDN1, PI4KA, PITHD1, PLA2G4A, PLEKHA5, PLTP, POU4F3, POU6F2, PPIE, PPP4R2, PPT1, PRMT3, PSME4, PTPRK, PTPRZ1, PTS, PUDP, RAB24, RAPGEF2, RHBDD1, RPL11, SEL1L3, SEMA5A, SERPINE3, SHQ1, SLC16A5, SLC25A36, SLC4A9, SLC5A12, SLC6A5, SLCO1A2, SLIT2, SLITRK6, SNF8, SNX21, SORCS2, SOX5, SPRYD7, STK17A, STX2, SUMO2, SVIP, TAF9B, TCERG1, TCF7L2, TMEM94, TMTC2, TNNC2, TRIM13, TRIT1, UBE2C, UBE2N, UBE2Z, VPS41, WNT7B, ZC3H12B, ZFHX3, ZNF385D, ZSWIM3

Column: 41598_2020_71421_MOESM3_ESM.xlsx-Table_S7-Unnamed_5
Caption: fowl population from Guangxi Province of China, and three gamecock chickens from Laos (Note **S1**)  Supplementary Tables
Genes (157): ACOX3, ACSL1, ADAM9, AGMO, ANK1, ANO2, APP, ARMC8, ASAP2, ATG5, BCL11A, BCO2, BECN1, BEGAIN, BNIP3L, CADPS2, CALR, CAMKMT, CAP1, CDH8, CEP290, CLXN, CNTD1, COA3, COL11A1, COL6A1, COL6A2, COMMD2, CPZ, CRPPA, CSF1, DGKB, DHRS7C, DIAPH2, DLG5, DLK1, DMD, DPYD, DRD3, EGFR, ELOA, ERLIN2, FADS6, FARSA, FDXR, FEZF1, FNDC3A, FSTL5, GAS7, GBE1, GFRA2, GINS4, GIP, GLP2R, GOLGA7, GPC5, GPC6, GRIK2, GUCY1A2, HAAO, HECW1, HGF, HMCN1, HPCAL4, HPGD, HSPA12A, IAPP, IFNG, IGF1, IGF2BP1, IL18, ITGB1BP1, JAM2, KCNMA1, KCNU1, KCTD9, KHDRBS2, LANCL2, LCORL, LONRF1, LRRC1, LRRC18, MAML2, MAP3K7, MEOX2, MFSD2A, MSH4, NADK, NALF1, NCAM2, NECAB2, NELL1, NFKBIB, NKX6-3, NPY2R, NSD3, OLFM3, OSGIN1, PAICS, PDE3A, PEX1, PLEKHA2, PLPBP, PLPP5, PNPLA7, PPAT, PPFIA2, PPP1R3E, PPT1, PREPL, PRNP, PROM2, PSME3, PSME4, PTPRC, PTS, RABGGTB, RAD23A, RBM48, RCOR3, RNF13, ROBO1, ROBO2, RPL11, SCN2A, SDHD, SEC61G, SEMA3E, SFRP1, SIRT2, SLC12A4, SLC23A2, SLC25A37, SLC44A5, SLCO1A2, SMPD3, SOX5, STS, STXBP6, SUPT5H, TACC1, TAS2R4, TCIM, TM2D2, TPK1, TRIT1, TRMT44, TSPAN12, UBAC2, UNC5D, VOPP1, WDFY4, WNK4, WWTR1, XPO7, ZNF302, ZNF703

Column: 41598_2020_71421_MOESM3_ESM.xlsx-Table_S8-Unnamed_1
Caption: fowl population from Guangxi Province of China, and three gamecock chickens from Laos (Note **S1**)  Supplementary Tables
Genes (331): AASS, ABHD17B, ACSF3, ACTG2, ACTL10, ADAMTS12, ADAMTS6, ADAMTSL1, ADCY1, ALDH1A1, ANKDD1B, ANKRD11, ANKRD55, APP, ARHGAP22, ARHGEF10L, ARID1B, ARID3C, ARL15, ARMC7, ATP5PD, AUH, B3GNT9, BCAT1, BCO2, BDNF, BECN1, BLVRA, BRCA1, BRPF3, BTG1, C6orf58, C7orf25, CACNA1S, CADPS2, CAMK4, CAPSL, CASKIN2, CBFB, CCDC152, CCR10, CDC42SE2, CDH8, CDK10, CDR2L, CEMIP2, CENPK, CERT1, CFC1B, CH25H, CHADL, CHMP1A, CHSY3, CLPS, CLTA, CNTNAP1, COASY, CPEB2, CPLANE1, CPNE7, CPZ, CRPPA, CSMD1, CSMD3, CTNND2, CTSV, CYSLTR1, DAAM2, DAPK1, DCAF12, DCTN3, DDX28, DGKB, DGKQ, DLAT, DNAAF1, DNAI1, DNAJB5, DPEP1, DPH5, DUS2, EDIL3, EFHC2, EFNA5, EGFR, EP300, ERBIN, ERCC6L2, ERRFI1, ESRP2, EZH1, FADS6, FAM219A, FAS, FBXL17, FBXL8, FBXO15, FBXO4, FER, FEZF1, FGF10, FHOD3, GALT, GARRE1, GDNF, GGA3, GHR, GLI3, GNAO1, GNE, GPC5, GPR78, GRB2, GRHL3, GRIN2C, HABP4, HAUS6, HECW1, HID1, HMGCR, HMGCS1, HSD17B1, HSDL1, HSF4, IFI35, IFNB1, IFNLR1, IFT140, IGF1, IGSF21, IL18, IL7R, JPT1, KCNRG, KCTD15, KCTD2, KIF18A, KIF21B, KIF24, KIF4A, KLHDC7A, L3MBTL2, LANCL2, LARS1, LHFPL5, LIFR, LIN7B, LIPA, LIX1, LLGL2, LMBRD2, LNPEP, LPCAT2, LRRC18, LRRC2, LSM14A, MAMDC2, MAN2A1, MAP3K1, MAP3K7, MAPK13, MAPK14, MAST4, MBTPS1, MCHR1, MED18, METTL15, MICAL1, MIF4GD, MOCS1, MPLKIP, MPP2, MRPL32, MRPL58, MRPS30, MRPS7, NADK2, NANS, NBR1, NCBP1, NDP, NECAB2, NELL1, NFATC3, NFIL3, NIM1K, NIPAL3, NKAPD1, NLGN4X, NOL6, NPR3, NREP, NTRK2, NTS, NUDT2, NUP155, NUP85, NXNL2, OSGIN1, OSMR, OTOP2, OTOP3, OXCT1, PADI2, PARP8, PDE4D, PDZD11, PEX2, PIH1D2, PIM1, PLA2G15, PLCXD3, PLEKHH3, PLIN2, POC5, POGZ, POLK, PRMT7, PSMA2, PSMC3IP, PSME3, PTAR1, PTCH1, PTPRC, PTPRK, PTPRZ1, PTS, PUDP, PURA, RAMP2, RANBP3L, RANGAP1, RASEF, RASSF9, RCAN3, RCC2, RETREG3, RHOT2, RICTOR, RND2, RNF180, RNF38, ROR2, RPL13, RPL27, RPRD1A, RUNDC1, RYR2, S1PR1, S1PR3, SAXO1, SDHD, SEC61G, SECISBP2, SELENBP1, SELENOP, SEMA4D, SETD9, SH3RF2, SHC3, SIGMAR1, SKP2, SLC12A4, SLC16A12, SLC16A5, SLC1A1, SLC25A19, SLC38A12, SLC38A8, SLC45A1, SLC6A2, SLC7A6OS, SMC5, SMPD2, SMPD3, SOX5, SP4, SPEF2, SPMIP6, SPRYD7, SPTLC1, SREK1, SRPK1, SS18L2, ST8SIA4, STARD4, STK17A, STS, SUMO2, TAF9, TARS1, TBC1D22B, TBC1D5, TCERG1, TDRD7, TEAD3, TEF, THEMIS, TIMM21, TLE1, TLE4, TMC1, TMEM204, TMEM94, TMOD1, TPK1, TRADD, TRIM13, TRIM14, TSEN54, TSNARE1, TSTD2, TUBG2, UBE2R2, USH1G, VAT1, VCP, VOPP1, VSTM4, WDFY4, WDR70, WNK4, XPA, ZACN, ZBTB35, ZC3H7B, ZFAND5, ZFHX4, ZNF367, ZNF385D, ZNF687

Column: 41598_2020_71421_MOESM3_ESM.xlsx-Table_S9-Unnamed_1
Caption: fowl population from Guangxi Province of China, and three gamecock chickens from Laos (Note **S1**)  Supplementary Tables
Genes (6): BDNF, CBFB, GNAO1, GRHL3, NTS, SDHB

Column: 41598_2020_Article_71421.nxml--Gene_ID
Caption: (Potassium calcium-activated channel subfamily M alpha 1), IGF-I (Insulin like growth factor 1) and IGF**2**  Major selective genes concerning the morphological, physiological and behavioral signatures in Gamecocks, identified from both ZFst and ZHpIGF-ISOX5APPAGMOISPDCPZNELL1KCNMA1COL6A1MFSD2AIGF2BP1
Genes (11): AGMO, APP, COL6A1, CPZ, CRPPA, IGF1, IGF2BP1, KCNMA1, MFSD2A, NELL1, SOX5
